Source: Rummagene, which extracts columns of genes from supplementary tables. Genes are given as human symbols even where the study used another organism, and not in the table's order.

Genes (59): ABCB8, ABCF2, ACTR3C, AGAP3, AOC1, ASB10, ASIC3, ATG9B, ATP6V0E2, C7orf33, CDK5, CHPF2, CNTNAP2, CRYGN, CUL1, DRC11L, EZH2, FASTK, GALNT11, GALNTL5, GBX1, GIMAP1, GIMAP1-GIMAP5, GIMAP2, GIMAP4, GIMAP5, GIMAP6, GIMAP7, GIMAP8, KCNH2, KMT2C, KRABD3, LOC728743, LRRC61, NOS3, NUB1, PDIA4, PRKAG2, RARRES2, REPIN1, RHEB, SLC4A2, SMARCD3, TMEM176A, TMEM176B, TMUB1, WDR86, XRCC2, ZNF212, ZNF282, ZNF398, ZNF425, ZNF467, ZNF746, ZNF775, ZNF777, ZNF783, ZNF786, ZNF862
Column: MGG3-9-e1645-s001.xlsx-Suppl_Table_1-Supplementary_Table_1_Genes_located_in_the_7q35q36_1_region_covering_both_patients_boundaries_deletion_147_180_572-152_379_990_hg19
Caption: PARIS, ZNF767P (alias FLJ12700), KRBA1 (alias KIAA1862), ZNF467 (aliases EZI and Zfp467), SSPO, ZNF862, ATP6V0E2‐A**S1**  Table S1  Click here for additional data file

Paper: PMC8606216
